Paper: PMC13761293
Source: Rummagene, which extracts columns of genes from supplementary tables. Genes are given as human symbols even where the study used another organism, and not in the table's order.

Column: v1.xml-TABLE_1-Encoded_genes
Genes (16): ADAR, SMARCA4, KMT2A, HDAC4, ARID1A, TET2, CHD4, WTAP, METTL3, DNMT3A, FTO, ALKBH5, EZH2, DNMT1, METTL14, NAT10

Column: v1.xml-TABLE_2-Enzymes
Genes (21): TET2, ALKBH5, METTL3, DNMT1, ADAR, KMT2A, FBXW7, RNF180, SMARCA4, CHD4, WTAP, NAT10, DNMT3A, DTX2, UBE3A, STUB1, EZH2, HECW2, METTL14, ARID1A, FTO

Column: v1.xml-TABLE_2-E3_ligases
Genes (8): SYVN1, RNF180, TRIM32, USP21, UBR4, ZSWIM6, USP14, TRIM21
